Paper: PMC4632377
Gene lists read by software from the paper's tables and supplementary files (Rummagene). Names were converted to human gene symbols, whatever the organism studied; row order is not kept.

Column: viruses-07-02869.nxml--BLASTX_Hits
Caption: pseudogene:gene pairs where pseudogene expression is antagonistic to their BLASTX/BLASTN hits (Table 3 and **Table 4**)  Differentially-expressed pseudogenes in early and late HIV-1 infection. log2 (fold change) of only those pseudogene:gene pairs are shown where the parent gene shows a >1.5-fold change in expression due to HIV-1 infection, i.e., log2 (fold change) either >0.585 (upregulated) or <−0.585 (downregulated). The time points (12 h, 24 h or 7 days post-infection) where the genes show a >1.5-fold change in expression are highlighted in bold. The genes that are upregulated or downregulated in all of the replicate observations (nine observations for 12 h and six observations for 24 h time-points) are identified by *. “on” genes are those that show detectable expression in HIV-1-infected cells only, and “off” genes show detectable expression in uninfected cells only. The log2 (fold change) at the 12-h and 24-h time points is the average log2 (fold change) over replicate observations. Supplementary Table S2 lists log2 (fold change) in each replicate. ANTXRL did not have detectable gene expression in any of the nine observations at 12 h post-infectionDUTMYL12ATBC1D9BC2CD3ZNF813ZNF83ANTXRLHNRNPA3HNRNPA1KLHL2FOXK1BIRC5TRIM59MYBSORDDOK1CRLF2TSEN2SEPSECSCLTATHAP6ZYG11BABCC10MPHOSPH6ADCSLC2A5VN1R1GTF2A2ADAM10STAP2DYNLT1DYNLT3
Genes (40): STARD10 GTF2A2 DYNLT1 MT-ATP8 ZNF83 TMEM135 MSANTD3 RPS12 MYB DUT MYL12B STAP2 CLTA ZNF845 CRLF2 HNRNPA3 ZNF816 RPS24 ADAM10 SEPSECS ZNF875 KLHL2 SORD UBE2F DYNLT3 HNRNPA1 P3H1 VN1R4 MYL12A ZNF813 MRPS25 MPHOSPH6 VN1R1 ANTXRL TSEN2 PKN1 RPL11 SCMH1 VN1R2 MT-ND4

Column: viruses-07-02869.nxml--BLASTN_Hits
Genes (31): ORC6 ABCC10 AS3MT DYNLT1 THAP6 MT-ATP8 RPS12 MYL12B GTF2A2 TBC1D9B MPHOSPH6 HNRNPA3 SORD SOD2 DNAJC21 PIGL ANTXRL MT-ATP6 MSANTD3 SLC2A5 RPS24 SETD2 IDS TRIM59 HLA-DQA1 BIRC5 FOXK1 C2CD3 KLHL2 DOK1 ZYG11B

Column: viruses-07-02869.nxml--Parent_Gene
Genes (31): MPHOSPH6 TBC1D9B ADAM10 SLC2A5 SORD ZYG11B DYNLT3 SEPSECS ABCC10 KLHL2 C2CD3 BIRC5 CLTA DUT TSEN2 DOK1 ANTXRL STAP2 GTF2A2 ZNF83 FOXK1 HNRNPA3 MYB THAP6 HNRNPA1 TRIM59 DYNLT1 ZNF813 MYL12A CRLF2 VN1R1
